Source: Rummagene, which extracts columns of genes from supplementary tables. Genes are given as human symbols even where the study used another organism, and not in the table's order.

Genes (5): BLOC1S3, F2, KY, HP, ID1
Column: CIN2022-3804553.nxml--Annotations

Paper: PMC9410930
